Source: Rummagene, which extracts columns of genes from supplementary tables. Genes are given as human symbols even where the study used another organism, and not in the table's order.

Genes (13): AHR, BMI1, BMP2, CTNNB1, FOXK1, HES6, IRF1, ITGB1, NOTCH1, NOTCH3, SOX4, TET1, TWIST1
Column: Table2.XLSX-Fold_change_sample_1_2-Fold_change_data_test_control; Table2.XLSX-Fold_change_sample_3_4-Fold_change_data_test_control; Table2.XLSX-CT_VALUE_SAMPLE_1_2-Non-normalized_table; Table2.XLSX-CT_VALUE_SAMPLE_3_4-Non-normalized_table; Table2.XLSX-Normalized_sample_1_2-Normalized_table_for_RT-PCR_submission; and 1 more
Caption: Click here for additional data file

Paper: PMC8280772
